Paper: PMC13697275
Gene lists read by software from the paper's tables and supplementary files (Rummagene). Names were converted to human gene symbols, whatever the organism studied; row order is not kept.

Column: v1.xml-Table_1-Sample_No
Genes (7): F8, F3, ATP5PF, F5, F2, F7, F9
